Paper: PMC3293875
Source: Rummagene, which extracts columns of genes from supplementary tables. Genes are given as human symbols even where the study used another organism, and not in the table's order.

Column: pone.0030984.pdf-0-Gene
Genes (8): ABCA1, ABCG1, CD19, CD4, CD68, GATA1, HPRT1, ZFPM1
